Paper: PMC11331963
Source: Rummagene, which extracts columns of genes from supplementary tables. Genes are given as human symbols even where the study used another organism, and not in the table's order.

Column: main.nxml-Table_1-Gene1
Genes (8): IL12A, IL13, IL17F, IL2, IL22, IL4, IL6, RPS17
